Source: Rummagene, which extracts columns of genes from supplementary tables. Genes are given as human symbols even where the study used another organism, and not in the table's order.

Genes (9): ATP5PF, F11, F12, F2, F3, F5, F8, F9, MAMLD1
Column: ijn-15-6211.nxml--PC
Caption: to yellow according to their content. All formulae were dispersible after one minute shaking; **Table 2**  The Physical Properties, EE% of Cinnarizine Freshly Prepared Transfersomal DispersionOdorF1F2F3F4F5F6F7F8F9F10F11F12F13F14F15F16F17F18

Genes (11): ATP5PF, F10, F11, F12, F2, F3, F5, F7, F8, F9, MAMLD1
Column: ijn-15-6211.nxml--F

Paper: PMC7450212
